Gene lists read by software from the paper's tables and supplementary files (Rummagene). Names were converted to human gene symbols, whatever the organism studied; row order is not kept.

Genes (44): ADM, ALDOC, ATP9A, BZW1, C1orf116, CAV1, CLK3, DHCR7, DNASE1, DSP, EGLN3, GDF15, HEY1, HK2, IGFBP3, ITGA5, KRT80, LONP1, MAPK6, MGAT5, NARF, NCOA3, NDRG1, NT5DC1, P4HA1, PFKFB3, PKP2, PNPO, POFUT4, PPP1CB, PPP1R3C, PTPRM, PXDN, RAI14, SERTAD2, SMC2, STC2, TFF1, TMEM45A, TMEM45B, TRAM2, TRIM37, WDR54, WSB1
Column: zcad032_supplemental_file.docx-4-Genes
Caption: plasmid pCMV-3tag-1a (Agilent, 240195). The primers used for generating the inserts are mentioned in **Supplementary Table S2**  Click here for additional data file

Paper: PMC10304768
